Paper: PMC11368181
Source: Rummagene, which extracts columns of genes from supplementary tables. Genes are given as human symbols even where the study used another organism, and not in the table's order.

Column: Supplemental_Table_S6_OrthologousLociForEnrichmentAnalysis.xlsx-HumanMouseOrthologousLoci-Unnamed_4
Genes (30): PLCD1, ANK1, FAM178B, ALAS2, CDC45, RBM38, TOP3B, FBXO42, KIF5A, IQSEC2, GATA1, STK40, MTHFR, ESRRB, CIZ1, TAL1, BCL11A, MYC, FBXL13, RPS19, SH3BGR, SPTB, GATA2, SLC4A1, CPED1, IL23A, LMO2, NFIX, CD4, YDJC
